Paper: PMC12721125 (part 159 of 164)
Source: Rummagene, which extracts columns of genes from supplementary tables. Genes are given as human symbols even where the study used another organism, and not in the table's order.

Column: peerj-13-20467-s006.xlsx-c5_go_v2023_2_Hs_symbols-Unnamed_1685
Genes (24): XRCC2, TFEC, TOMM20, ZDHHC7, STYXL1, ZP4, SMPDL3A, TAF9, TRPM4, SIRT6, TMEM201, VAV1, VGF, VCP, WNT5A, ST6GALNAC3, UCN, VASN, USP3, ZNF534, TRIP4, TSC2, TRPM5, TRIM52

Column: peerj-13-20467-s006.xlsx-c5_go_v2023_2_Hs_symbols-Unnamed_1686
Genes (22): SIRT7, VHL, TSG101, ZDHHC9, ST6GALNAC4, TOMM70, SMS, TAF9B, TRIM56, VCAM1, USP51, TFIP11, WNT5B, UCN2, VCP, TRMT112, SUDS3, TRPV2, XRCC5, ZNF536, TRPV4, TMF1

Column: peerj-13-20467-s006.xlsx-c5_go_v2023_2_Hs_symbols-Unnamed_1687
Genes (23): TSHZ3, VDAC2, TRRAP, VPS13B, VIRMA, TMIGD1, SMUG1, XRN2, TRPV3, UCN3, TOP2B, ZFAND1, TSPYL2, VEGFD, WNT6, SKIC2, TFPI2, ST6GALNAC5, SULF1, UTRN, TAL1, TRIM58, ZNF540

Column: peerj-13-20467-s006.xlsx-c5_go_v2023_2_Hs_symbols-Unnamed_1688
Genes (23): TAL2, VPS33A, TP53, TFPT, TSLP, VEPH1, TRPV6, YAP1, VPS4A, ZFAND2A, UCP1, TRIM59, ZNF541, UTY, SNAI1, ST6GALNAC6, TTBK1, SUPV3L1, TMIGD3, SLC12A3, WNT7A, VGF, TRUB1

Column: peerj-13-20467-s006.xlsx-c5_go_v2023_2_Hs_symbols-Unnamed_1689
Genes (22): ZFAND2B, VGLL4, VPS54, TP53INP1, VIL1, SLC12A4, UCP2, ST8SIA1, TSC2, WNT7B, VPS4B, TTC19, YTHDF1, TRIM6, TSTD1, SNAI2, TARDBP, TGFB1, SYCE3, TMSB10, TSPAN14, UXT

Column: peerj-13-20467-s006.xlsx-c5_go_v2023_2_Hs_symbols-Unnamed_1690
Genes (24): VIM, VAX1, TRIM60, ZFAND6, TSG101, TMSB15A, TASOR, TTC5, VHL, VPS72, SLC19A1, VSIG1, SNCA, TPCN2, TSPAN5, TRIL, ZNF543, WNT8A, UCP3, SYCP2, ST8SIA2, TTC28, YTHDF2, TGFB2

Column: peerj-13-20467-s006.xlsx-c5_go_v2023_2_Hs_symbols-Unnamed_1691
Genes (24): ZFYVE16, VPS11, TUT4, TRIM62, WDR26, ZNF544, SNX17, TGFBR3, TPM1, YWHAE, TSPAN13, VNN1, TRIM10, VAX2, SYNE1, TMSB15B, SLC22A4, UFL1, WNT8B, TBP, TTI1, TSPAN6, ST8SIA3, VSNL1

Column: peerj-13-20467-s006.xlsx-c5_go_v2023_2_Hs_symbols-Unnamed_1692
Genes (24): YWHAG, TMSB15C, ZNF546, ST8SIA4, TRA2B, SOAT1, TBX1, TTI2, WNT9A, THBS1, ZG16, VSTM4, UFM1, VCAM1, WDR4, TSPYL5, SYNGAP1, TRIM11, SLC22A5, TRIM67, TUT7, VPS13C, VPS18, TSPO

Column: peerj-13-20467-s006.xlsx-c5_go_v2023_2_Hs_symbols-Unnamed_1693
Genes (23): TRIM13, TRIM68, ST8SIA5, WNT9B, TMSB4X, WDR5, SOAT2, ZNF547, VPS26B, THBS4, ZIC1, VCP, TTK, SLC27A2, TTC21B, VPS18, SYVN1, TRAF2, UFSP2, TWIST1, WBP2NL, YWHAH, TBX10

Column: peerj-13-20467-s006.xlsx-c5_go_v2023_2_Hs_symbols-Unnamed_1694
Genes (24): WWOX, TTL, WDR37, ST8SIA6, SLC27A3, TRAF6, THG1L, TMSB4Y, TXK, UGCG, ZC4H2, VPS37B, TBX15, TTC23, TAF10, SOD1, WDR5B, TTC39B, VCX, ZMAT3, VPS25, TRIM8, TRIM14, ZNF548

Column: peerj-13-20467-s006.xlsx-c5_go_v2023_2_Hs_symbols-Unnamed_1695
Genes (24): VHL, U2AF2, MTCL2, TNC, ZNF549, TRIM15, SLC27A5, TBX18, TTI1, TAF6, WDR77, WWTR1, UGT1A1, STOML2, WDR48, THOC1, VPS4A, ZDHHC15, TRIO, TRAP1, ZNF827, TTLL12, TTN, VPS35

Column: peerj-13-20467-s006.xlsx-c5_go_v2023_2_Hs_symbols-Unnamed_1696
Genes (24): ZDHHC17, VPS4B, TTN, TBX19, TRIP6, UMODL1, ZNF550, UBE2E1, TUB, TRARG1, SORBS1, TRIM21, VRK3, SLFN11, VIL1, TAF9, WDR82, ZPR1, TNF, WDTC1, TTI2, THOC5, XCL1, STT3A

Column: peerj-13-20467-s006.xlsx-c5_go_v2023_2_Hs_symbols-Unnamed_1697
Genes (23): SLFN13, ZW10, UPRT, TBX2, TRIM22, TULP1, ZNF551, VSIG4, VILL, WFS1, TUBD1, SORD, STT3B, ZEB1, XIAP, TAF9B, UBE2L3, TNFAIP1, WDR83, TTYH1, TRPV4, TREM2, THY1

Column: peerj-13-20467-s006.xlsx-c5_go_v2023_2_Hs_symbols-Unnamed_1698
Genes (22): UBE2V1, WDR93, TAOK1, TSC1, TUBA1A, VTN, VIM, YAP1, TRERF1, TBX20, URI1, TNFAIP3, WHRN, TICRR, VTCN1, SUCLA2, ZNF552, ZEB2, SLFN14, TRIM23, SOX9, TUNAR

Column: peerj-13-20467-s006.xlsx-c5_go_v2023_2_Hs_symbols-Unnamed_1699
Genes (23): SULT1A2, TBX22, TXN, WNK1, SP7, TIFAB, UROS, SLFN5, TWSG1, VWC2, TSC2, YTHDF1, TUBA1B, UBE3A, TRIM25, WDTC1, VWCE, VIPAS39, ZFHX2, ZNF554, TAOK2, TNFAIP6, TREX1

Column: peerj-13-20467-s006.xlsx-c5_go_v2023_2_Hs_symbols-Unnamed_1700
Genes (23): YWHAG, UBP1, ZNF555, TXK, USF1, TIGAR, SVIP, WAS, SPHK1, TRIM26, TARDBP, WNK2, VWC2L, UBAC2, TUBA1C, WRAP53, TRIB1, SLFNL1, TNFRSF11A, TBX3, ZFHX3, VLDLR, TSPAN6

Column: peerj-13-20467-s006.xlsx-c5_go_v2023_2_Hs_symbols-Unnamed_1701
Genes (23): WNK3, VPS28, YWHAH, TXN, UBTF, WASL, TNFRSF14, WDR24, WTAP, SPHK2, UBASH3B, TIMELESS, TSPYL5, SLK, ZNF556, TBX4, ZFYVE27, TAX1BP1, TRIM27, TRIB3, SYK, USO1, TUBA3C

Column: peerj-13-20467-s006.xlsx-c5_go_v2023_2_Hs_symbols-Unnamed_1702
Genes (23): SMARCA1, TUBA3D, TSSK1B, WDFY1, TNFRSF18, WDR41, ZHX2, UBE2D3, TBX1, UBTFL1, WNK4, TRIM16, ZACN, SYNCRIP, VPS33B, TIPIN, TBX5, WWP1, TRIM28, TXNDC15, ZNF557, SPR, USP15

Column: peerj-13-20467-s006.xlsx-c5_go_v2023_2_Hs_symbols-Unnamed_1703
Genes (22): TSSK2, TNFSF11, WDR59, ZNF558, TRIM24, ZBED3, ZIC3, SPTLC1, WNT10B, TRIM29, VPS4A, SMARCA2, TYK2, TBX2, TBX6, WWP2, USP26, TUBA3E, WDFY4, UBE2G2, TACO1, TIPRL

Column: peerj-13-20467-s006.xlsx-c5_go_v2023_2_Hs_symbols-Unnamed_1704
Genes (23): WFDC1, TAFAZZIN, TRIM3, WDR83, TUBA4A, ZMIZ1, WNT5A, ZNF559, TRIM25, TIRAP, TSSK3, VPS4B, USP8, SPTLC2, UBE2J1, UCHL5, SMARCA4, ZBED6, TYROBP, TBXT, XAB2, TNFSF12, TBX20

Column: peerj-13-20467-s006.xlsx-c5_go_v2023_2_Hs_symbols-Unnamed_1705
Genes (23): TLK1, TRIM31, SMARCA5, ZMYND8, WFIKKN1, TCF12, UBB, USP9X, VTN, WNT7B, UBE2J2, ZNF559-ZNF177, SPTLC3, ZBTB33, UCN, WFDC10A, TNFSF14, TSSK6, TUBA4B, TBX3, TARBP2, XRCC4, TRIM41

Column: peerj-13-20467-s006.xlsx-c5_go_v2023_2_Hs_symbols-Unnamed_1706
Genes (23): SPTSSA, TRIM5, TARDBP, USP9Y, VWF, SMARCAD1, WFIKKN2, ZNF560, UBE2L3, TCF7L2, WWTR1, UHRF1, TLK2, TTI1, TCF15, ZDHHC12, TRIM32, UBD, XRCC5, TUBA8, ZNF212, WFDC10B, TNFSF18

Column: peerj-13-20467-s006.xlsx-c5_go_v2023_2_Hs_symbols-Unnamed_1707
Genes (23): UBL4B, TARS1, ZNF296, ZNF561, TCF21, WFDC11, XBP1, TCHP, TLR3, WFS1, TTI2, XRCC6, SMARCAL1, ZDHHC2, UBE2B, TRIM6, SPTSSB, TRIM34, VAMP2, WAC, TNN, UPF1, TUBAL3

Column: peerj-13-20467-s006.xlsx-c5_go_v2023_2_Hs_symbols-Unnamed_1708
Genes (23): UBE2I, TRIM72, XCL1, UBL5, USF1, TARS2, TRIM35, TLR4, WASF1, TUBB, WIF1, ZNF562, ZDHHC3, YEATS2, TCF23, TWIST1, SQLE, ZNF335, TCIM, VASN, WFDC12, TNP1, SMC1A

Column: peerj-13-20467-s006.xlsx-c5_go_v2023_2_Hs_symbols-Unnamed_1709
Genes (23): TNR, TRIML2, WNK2, SMC1B, ZNF563, VCAM1, ZNF365, WASF2, YEATS4, UBE2K, TCIRG1, ZEB2, TXN, TUBB1, XCR1, UBQLN1, TLR7, WFDC13, USF2, TARS3, SRC, TCF3, TRIM38

Column: peerj-13-20467-s006.xlsx-c5_go_v2023_2_Hs_symbols-Unnamed_1710
Genes (23): SMC2, TRPA1, TUBB2A, VEGFA, TNS1, ZMYND8, UBQLN2, USF3, TRIM4, TCL1A, TLR9, XIAP, TXNDC12, WASF3, ZNF488, TBPL1, TCF4, YJU2, WFDC2, WNT1, UBE2N, SRD5A1, ZNF564

Column: peerj-13-20467-s006.xlsx-c5_go_v2023_2_Hs_symbols-Unnamed_1711
Genes (23): ZNF521, TM7SF3, UACA, TCF25, SMC3, VEGFB, ZNF565, TCF7L2, UBE2O, TCTN3, UBR3, SRD5A2, XK, USP16, ZNF703, TRPC1, WFDC3, TRIM40, TUBB2B, YPEL5, WNT11, WASHC2A, TNXB

Column: peerj-13-20467-s006.xlsx-c5_go_v2023_2_Hs_symbols-Unnamed_1712
Genes (23): TMBIM6, UBB, TRPC3, CRIPTO, UBE2V1, WNT16, WASHC2C, TCFL5, USP21, YY1, WFDC5, TCF7L2, UBR5, ZNF566, ZNRF3, SMC4, TOP2B, TUBB3, TRIM41, XKR8, VEGFC, ZNF536, SRD5A3

Column: peerj-13-20467-s006.xlsx-c5_go_v2023_2_Hs_symbols-Unnamed_1713
Genes (23): TEK, VEGFD, WFDC9, UCN, ZNF609, WBP2, TRPM2, ZNF567, ZRANB1, ZBTB7A, TUBB4A, TOR1A, USP22, TCP1, TMCO1, SREBF1, WNT3, TCOF1, TRIM43, SMC5, XPR1, UBR5, UBD

Column: peerj-13-20467-s006.xlsx-c5_go_v2023_2_Hs_symbols-Unnamed_1714
Genes (23): UCN3, TRPM4, ZYX, VEPH1, TP53INP1, UBE2B, UCHL5, YAP1, ZNF804A, TENT5B, TEAD1, TECR, TRIM43B, WNT3A, WIPF1, SMC6, WBP2NL, SREBF2, UTF1, TUBB4B, TSLIG1, TMED2, ZNF568

Column: peerj-13-20467-s006.xlsx-c5_go_v2023_2_Hs_symbols-Unnamed_1715
Genes (22): TENT4A, WIPI2, SMCHD1, TPBG, TMEM109, WNT4, UTP15, TRIM44, TEAD2, WDHD1, SRR, TRPV1, ZPR1, TERT, UCP2, UBE2D1, YBX2, ZNF569, TUBB6, UCN, VGF, ZC3H13

Column: peerj-13-20467-s006.xlsx-c5_go_v2023_2_Hs_symbols-Unnamed_1716
Genes (21): TRIM45, ST3GAL1, ZNF57, YWHAE, WNT5A, WDR1, TRPV4, VDR, VIL1, UBE2I, TEX11, UFM1, ZCCHC8, TPGS1, ZSWIM6, TEAD3, TENT4B, SMG1, TUBB8, UCN3, TMEM117

Column: peerj-13-20467-s006.xlsx-c5_go_v2023_2_Hs_symbols-Unnamed_1717
Genes (21): SNRK, ULK3, VIM, TEX261, WTIP, ZDHHC9, TENT5B, TMEM129, TPM1, ZBED6, TUBB8B, VEGFA, UHMK1, ZNF570, WDR12, TRPV6, TRIM48, WRNIP1, UBE2N, ST6GAL1, TEAD4

Column: peerj-13-20467-s006.xlsx-c5_go_v2023_2_Hs_symbols-Unnamed_1718
Genes (21): WWP1, UMOD, WWC1, ZBTB20, STAR, TMEM161A, VENTX, ZER1, TPPP2, TFAP2A, TET1, UNC5B, TEF, VPS11, ZNF571, WDR13, UBE2V1, TSC1, SNRNP200, TRIM49, TUBD1

Column: peerj-13-20467-s006.xlsx-c5_go_v2023_2_Hs_symbols-Unnamed_1719
Genes (21): ZNF572, VPS13C, UBE2W, ZFAND2A, TRIM49B, TELO2, TUBE1, TET2, TFAP2B, VEZF1, TSC2, TRADD, WDR45B, WWP2, STARD3, ZBTB7A, UNC5CL, WWC2, TMEM238L, SOAT1, UNC119

Column: peerj-13-20467-s006.xlsx-c5_go_v2023_2_Hs_symbols-Unnamed_1720
Genes (21): UNC13B, ZBTB7B, SOAT2, TUBG1, TRIM49C, VPS18, VGLL1, XBP1, ZNF573, WWC3, TMEM258, UBE3A, USP1, TFAP2D, WDR82, TREM1, STARD4, TET3, TSHB, TEN1, ZFC3H1

Column: peerj-13-20467-s006.xlsx-c5_go_v2023_2_Hs_symbols-Unnamed_1721
Genes (21): USP15, UBQLN1, TEP1, WFS1, VPS35, TREM2, TUBG2, ZC3H8, XCL1, ZNF574, STAT3, TRIM49D1, WWOX, UNC13D, TGFB1, TMEM259, TFAP4, VGLL2, TSHR, SORD, ZNF217

Column: peerj-13-20467-s006.xlsx-c5_go_v2023_2_Hs_symbols-Unnamed_1722
Genes (21): TFDP1, VPS54, USP17L2, ZEB2, TUBGCP2, TRIM49D2, UBR1, SPAG1, TRIB1, TERB1, WHAMM, TSPO, XCL2, TMEM33, VHL, UQCC2, ZNF575, WWP2, TGFB2, STAT5A, ZNF541

Column: peerj-13-20467-s006.xlsx-c5_go_v2023_2_Hs_symbols-Unnamed_1723
Genes (21): VPS72, WIZ, WWTR1, USH1G, TERB2, ZNFX1, STAT5B, TRIM5, TUBGCP3, USP27X, XIAP, TRIM32, UBR2, TFPT, ZNF576, TH, SPAST, ZFP36, VSTM2A, TMEM67, TTN

Column: peerj-13-20467-s006.xlsx-c5_go_v2023_2_Hs_symbols-Unnamed_1724
Genes (20): TUBGCP4, XBP1, TRIM46, THBS1, WAC, UCHL1, USP17L2, TFRC, USP29, STK11, AFG2A, ZNHIT1, TMIGD1, TUBA1A, WRAP53, XPR1, ZNF577, ZFP36L1, VTN, TRIM51

Column: peerj-13-20467-s006.xlsx-c5_go_v2023_2_Hs_symbols-Unnamed_1725
Genes (21): WRN, XRCC5, VWA2, ZFPM1, TGFB1, STOML2, TRIM55, THTPA, ZSWIM4, USP32, XCL1, TERF1, AFG2B, WAS, ZNF578, UCMA, TUBGCP5, TRIM51G, USP36, TMTC3, TUFM

Column: peerj-13-20467-s006.xlsx-c5_go_v2023_2_Hs_symbols-Unnamed_1726
Genes (21): TGFB2, SPEG, UCN, ZSWIM5, ZFX, TUNAR, XRCC6, USP6, TUBGCP6, WASL, TMTC4, TRIM52, XDH, TERF2, TRIP6, VWC2, XIRP1, ZNF579, USP34, TIA1, SUCLA2

Column: peerj-13-20467-s006.xlsx-c5_go_v2023_2_Hs_symbols-Unnamed_1727
Genes (21): TRPM2, TGFB3, TK1, XIAP, XIRP2, YES1, VWC2L, TMUB1, SUCLG1, TUSC2, UFL1, TERF2IP, TRIM55, TWF2, SPG7, ZNF580, USP7, USP4, ZG16B, ZSWIM6, WBP2

Column: peerj-13-20467-s006.xlsx-c5_go_v2023_2_Hs_symbols-Unnamed_1728
Genes (21): ZNF16, USP47, TERT, TXLNG, ULK4, XRCC1, SPHK1, SUCLG2, ZNF581, TK2, TWIST2, XPC, YJU2B, TRPM4, WBP2NL, UTRN, TMUB2, TGFBR1, ZSWIM8, TRIM56, WASF1

Column: peerj-13-20467-s006.xlsx-c5_go_v2023_2_Hs_symbols-Unnamed_1729
Genes (21): WBP2, USP50, UNC5B, SPHK2, SULT1A1, TWNK, TMX1, YAP1, TRIM58, TXNIP, TLCD3B, WDR43, TET1, TRPV4, VAC14, YTHDC2, ZNF236, TGFBR2, ZNF582, XPO5, ZYG11A

Column: peerj-13-20467-s006.xlsx-c5_go_v2023_2_Hs_symbols-Unnamed_1730
Genes (21): ZNF251, TET2, WDTC1, TXNL4A, ZYG11B, WDR5, SULT1A2, USP8, SPO11, TSPO, VAMP2, TGM2, TXN, TRIM59, YBX3, XRCC5, TNC, UNC5CL, TLR9, YTHDF2, ZNF583

Column: peerj-13-20467-s006.xlsx-c5_go_v2023_2_Hs_symbols-Unnamed_1731
Genes (21): TNF, TSSK4, TXNL4B, ZNF423, TRIM6, WFIKKN1, ZNF584, TM9SF2, YES1, VAMP3, WDR75, USP9X, URB2, SULT1A3, SPR, XRCC6, THAP11, TXN2, ZZZ3, TET3, YTHDF3

Column: peerj-13-20467-s006.xlsx-c5_go_v2023_2_Hs_symbols-Unnamed_1732
Genes (20): VAMP4, UBA3, WDR77, TEX11, TRIM62, VAMP2, THBS1, SULT1A4, TNFAIP3, ZNF585A, TXNIP, YWHAZ, URI1, ZNF516, YJU2, YAP1, TMED2, SRC, WFIKKN2, TTBK2

Column: peerj-13-20467-s006.xlsx-c5_go_v2023_2_Hs_symbols-Unnamed_1733
Genes (20): ZNF585B, SRCAP, TMEM106A, VAMP7, TRIM64, ZNF675, TTC12, USP10, SULT1B1, YBX3, VAMP3, TXNRD2, WNK1, THEM4, UBB, ZAP70, YTHDF2, TEX12, WNT1, TNFRSF10B

Column: peerj-13-20467-s006.xlsx-c5_go_v2023_2_Hs_symbols-Unnamed_1734
Genes (20): TEX14, TRIM64B, VAMP7, THOC1, TTC21A, YTHDF1, TMEM14A, ZNF830, VAMP8, WNT10A, USP15, TNFRSF11A, SRD5A1, SULT1C3, UBD, ZBED1, ZNF586, YTHDF3, WNT1, TYK2

Column: peerj-13-20467-s006.xlsx-c5_go_v2023_2_Hs_symbols-Unnamed_1735
Genes (19): USP2, TMEM14B, YTHDF3, VDAC1, WNT10B, ZNHIT1, SRL, TRIM64C, TTLL1, THOC6, TYMS, UBE2A, ZBP1, VAMP8, TEX264, TNFRSF19, YWHAB, SULT1C4, ZNF587

Column: peerj-13-20467-s006.xlsx-c5_go_v2023_2_Hs_symbols-Unnamed_1736
Genes (19): VEGFA, TNFRSF1A, YWHAE, UBE2B, USP20, TRIM65, ZBTB1, TTLL3, TMEM14C, TYR, ZNF587B, SULT1E1, THRA, WNT2, YWHAG, WNT11, VAPA, SRMS, TFAP2A

Column: peerj-13-20467-s006.xlsx-c5_go_v2023_2_Hs_symbols-Unnamed_1737
Genes (18): TFAP2B, UBE2C, ZC3H12A, WNT4, WNT2, SULT2A1, SRP54, TRIM68, USP32, THRB, UBE3A, VCP, TNFRSF1B, YY1, YWHAZ, ZNF589, TTLL6, VEGFC

Column: peerj-13-20467-s006.xlsx-c5_go_v2023_2_Hs_symbols-Unnamed_1738
Genes (18): VIP, USP4, ZNF592, ZBTB7A, VDR, ZC3H12A, SRPK1, TRIM7, WNT3A, UBE2E2, TFAP2C, TTLL8, TIA1, SULT2B1, TNFSF11, UBR1, WNT5A, ZC3HAV1

Column: peerj-13-20467-s006.xlsx-c5_go_v2023_2_Hs_symbols-Unnamed_1739
Genes (19): WNT7A, ZBTB7B, SYK, ZNF594, TIAL1, ZCCHC3, TMEM165, WNT4, UBR2, TNIK, SRPK2, VEGFA, TRIM77, VMP1, ZC3H18, USP44, TFAP2D, TTLL9, UBE2I

Column: peerj-13-20467-s006.xlsx-c5_go_v2023_2_Hs_symbols-Unnamed_1740
Genes (19): WNT5A, ZC3H12A, TMEM258, TUBA1A, VPS11, ZC3H4, SYNJ1, USP47, WNT7B, SRPK3, TICAM1, ZNF595, TFAP2E, VNN1, UBE2L3, UBTF, ZDHHC1, CNOT12, TRIM8

Column: peerj-13-20467-s006.xlsx-c5_go_v2023_2_Hs_symbols-Unnamed_1741
Genes (19): TMEM59, TNP1, ZDHHC11, WT1, VPS18, ZC3HC1, WNT6, TIFAB, TUBB2B, UCN, TFAP4, ZNF596, VPS35, TRIML1, ZEB1, TAFAZZIN, USP7, SRPRA, UBE2S

Column: peerj-13-20467-s006.xlsx-c5_go_v2023_2_Hs_symbols-Unnamed_1742
Genes (18): UBR2, TNR, UCN3, TFCP2, TUBGCP2, TALDO1, USP9X, ZFAND1, WWOX, TMLHE, TRIML2, WNT7A, ZDHHC12, TIGAR, VPS28, VSNL1, ZNF597, SRPRB

Column: peerj-13-20467-s006.xlsx-c5_go_v2023_2_Hs_symbols-Unnamed_1743
Genes (18): VAPA, TARS1, ZFP36, TRPV1, TNRC6A, XBP1, UCP1, UBXN2B, ZNF599, TIMM50, VTN, SRR, TMSB4X, TFCP2L1, VPS35, WNT8A, TWIST1, ZDHHC18

Column: peerj-13-20467-s006.xlsx-c5_go_v2023_2_Hs_symbols-Unnamed_1744
Genes (19): TARS2, TMTC1, ZFP36, TIMP1, TWIST2, TFDP1, ZDHHC20, VPS4A, TOMM7, ZNF600, ZFP57, XCL1, UCHL5, SRXN1, VAV1, UCP2, VWF, TRPV4, WT1

Column: peerj-13-20467-s006.xlsx-c5_go_v2023_2_Hs_symbols-Unnamed_1745
Genes (19): WWC1, VPS4B, WAC, TYRO3, STARD9, UCP3, TSLP, ZFX, TIMP3, TONSL, ZDHHC5, TFDP2, TMTC2, UFL1, TARS3, XDH, ZFYVE28, ZNF605, VAV2

Column: peerj-13-20467-s006.xlsx-c5_go_v2023_2_Hs_symbols-Unnamed_1746
Genes (19): UBE2B, ZIC2, XIAP, TAT, TJP1, WWOX, ZNF606, TOP2A, VAV3, TSPAN18, WASF1, TMTC3, UHMK1, ZDHHC8, TFDP3, STING1, ZGPAT, UFL1, VSNL1

Column: peerj-13-20467-s006.xlsx-c5_go_v2023_2_Hs_symbols-Unnamed_1747
Genes (19): TLE1, UHRF1, ZKSCAN3, WWP2, ZMYND11, VDAC2, TFE3, STK10, ZNF607, TOP2B, VTN, WBP2, ZDHHC9, UGT1A1, TSPAN2, TMTC4, TBPL1, UBE2I, XRN1

Column: peerj-13-20467-s006.xlsx-c5_go_v2023_2_Hs_symbols-Unnamed_1748
Genes (19): ULK4, WWTR1, VEGFA, UHRF2, ZNF143, WDFY1, WASL, TOP3A, TSPAN32, TNF, TFEB, TBXAS1, ZNF610, ZNF366, STK11, UGT3A2, ZFP36, YAP1, TLE5

Column: peerj-13-20467-s006.xlsx-c5_go_v2023_2_Hs_symbols-Unnamed_1749
Genes (18): VEPH1, ZNF274, ZNF385A, ZFYVE1, UMOD, XBP1, STK16, ZNF611, TCF7L2, WDR41, WDR24, YES1, TSPAN6, UIMC1, TOPBP1, TNIP1, TLR2, TFEC

Column: peerj-13-20467-s006.xlsx-c5_go_v2023_2_Hs_symbols-Unnamed_1750
Genes (18): TOPORS, UNC119, TTBK1, YWHAG, ZNF613, UNC5C, TDG, STK17A, WDR48, UMODL1, WDR44, TLR3, TFIP11, ZNF276, ZG16, CNOT12, ZNF451, VGLL4

Column: peerj-13-20467-s006.xlsx-c5_go_v2023_2_Hs_symbols-Unnamed_1751
Genes (19): ZNF536, TTC4, ZNF304, TOR1A, XPC, WDR59, TLR4, UPF1, STK17B, TDO2, ZNF614, VHL, YWHAH, UNC13B, UNC5D, TNRC6A, ZMPSTE24, TFPT, WDR54

Column: peerj-13-20467-s006.xlsx-c5_go_v2023_2_Hs_symbols-Unnamed_1752
Genes (19): TLR6, WFS1, TNRC6B, VNN1, ZNF354B, URGCP, WHR1, ZNF615, WLS, UNK, XRCC6, TECR, ZNF592, TGIF1, YY1, TP53, TTLL12, UPF1, ZMYND11

Column: peerj-13-20467-s006.xlsx-c5_go_v2023_2_Hs_symbols-Unnamed_1753
Genes (19): VRK2, USP17L2, TP53BP1, ZNF653, TM2D1, ZNF616, YAF2, ZNF431, TUBB, TECRL, WLS, ZBED3, WNK1, TNRC6C, USH1C, UPRT, STK24, TGIF2, ZNF175

Column: peerj-13-20467-s006.xlsx-c5_go_v2023_2_Hs_symbols-Unnamed_1754
Genes (19): TFAP2B, STK25, TGIF2LX, USF1, ZNF618, VRK3, ZNF502, TOB1, ZBTB7A, WNK1, ZNF445, TUBB4B, WNK2, TMBIM1, USP33, YAP1, USP16, ZNF675, TP53INP1

Column: peerj-13-20467-s006.xlsx-c5_go_v2023_2_Hs_symbols-Unnamed_1755
Genes (19): USP45, VWF, ZBTB7B, TGIF2LY, ZNF639, WNK2, USO1, TUSC2, TMBIM4, TFF3, TPH1, ZNF619, TP63, ZNF593, STK26, WNT1, YBX1, ZNRF3, USP17L2

Column: peerj-13-20467-s006.xlsx-c5_go_v2023_2_Hs_symbols-Unnamed_1756
Genes (19): USP46, TMBIM6, TGM2, TPH2, WNK3, WAC, USP9X, WNT10B, TP73, ZNF683, ZNRF4, ZNF620, ZNF598, ZDHHC17, TGDS, YEATS4, STK3, TXK, USP19

Column: peerj-13-20467-s006.xlsx-c5_go_v2023_2_Hs_symbols-Unnamed_1757
Genes (18): TXNIP, TGFB1, ZDHHC7, YES1, USP2, WDR24, THAP1, USP9Y, WNT11, USP8, TPK1, ZNF621, WNK4, TMC8, TPD52L1, ZNFX1, ZNF609, STK31

Column: peerj-13-20467-s006.xlsx-c5_go_v2023_2_Hs_symbols-Unnamed_1758
Genes (18): WNT3A, STK32A, TPR, ZNF623, YTHDF1, ZEB1, TYK2, TPM1, WNT16, WDR54, TH, ZNF622, TMEM102, USP22, THAP11, VAMP2, ZNRF1, VANGL2

Column: peerj-13-20467-s006.xlsx-c5_go_v2023_2_Hs_symbols-Unnamed_1759
Genes (18): TRAK1, TPR, WNT3, STK32B, WNT5A, WDR59, ZNF683, TMEM109, ZNRF4, ZNF624, YTHDF2, USP26, VCAM1, ZEB2, VASH1, TYRO3, THAP4, THAP5

Column: peerj-13-20467-s006.xlsx-c5_go_v2023_2_Hs_symbols-Unnamed_1760
Genes (18): YTHDF3, THEM4, WNT3A, ZFHX3, WDR76, TPT1, USP28, TMEM117, ZYX, VAV1, STK32C, WNT7A, ZNF750, THAP7, ZNF625, VCP, TRAP1, TYROBP

Column: peerj-13-20467-s006.xlsx-c5_go_v2023_2_Hs_symbols-Unnamed_1761
Genes (17): STK33, UBA7, TRAF2, THOC1, ZNF626, ZNF827, VAV2, TMEM14A, WNT5A, WWC1, USP29, WDR83, YWHAH, ZFP36, VDR, THEM5, TREM2

Column: peerj-13-20467-s006.xlsx-c5_go_v2023_2_Hs_symbols-Unnamed_1762
Genes (17): UBD, WNT5B, TRAF4, VGF, ZNF627, THNSL2, ZFP36L1, STK35, TMEM161A, ZNHIT1, YY1, VAV3, USP3, THOC2, WFS1, TREX1, WWP2

Column: peerj-13-20467-s006.xlsx-c5_go_v2023_2_Hs_symbols-Unnamed_1763
Genes (17): ZFP36L2, ZNF628, WLS, THTPA, USP33, VAX1, WNT7A, THOC3, ZNHIT6, TRIM2, STK36, VHL, UBE2K, YY2, TRAF6, TMEM214, XBP1

Column: peerj-13-20467-s006.xlsx-c5_go_v2023_2_Hs_symbols-Unnamed_1764
Genes (16): ZFYVE27, UBE2L6, TRIM3, WNT7B, WNK2, XCL1, TMEM219, THOC5, ZNF629, ZBED1, VIM, VCAM1, STK38, USP37, TRAIP, TIGAR

Column: peerj-13-20467-s006.xlsx-c5_go_v2023_2_Hs_symbols-Unnamed_1765
Genes (16): TRIM71, STK38L, VCL, TRAP1, UBE2N, TJP2, ZBED3, USP39, WNT1, VPS13C, TMEM238L, THOC6, ZFYVE9, ZNF630, WWC1, XPO1

Column: peerj-13-20467-s006.xlsx-c5_go_v2023_2_Hs_symbols-Unnamed_1766
Genes (16): ZMIZ1, TREM2, THOC7, VPS35, UBE2W, ZBED4, USP44, STK39, WWOX, ZNF639, WNT11, TK1, TMEM258, VDAC3, TRIP4, XPO4

Column: peerj-13-20467-s006.xlsx-c5_go_v2023_2_Hs_symbols-Unnamed_1767
Genes (16): VPS54, XBP1, TK2, ZNF641, ZBTB16, VEGFA, TRMT10C, ZMIZ2, THRA, TMF1, UBL7, YES1, USP47, STK4, TREX1, WNT16

Column: peerj-13-20467-s006.xlsx-c5_go_v2023_2_Hs_symbols-Unnamed_1768
Genes (16): XCL1, WNT5A, THRB, YIPF5, STK40, ZBTB17, TMIGD1, TKFC, UBQLN1, VSNL1, ZNF644, USP51, TREX2, VEGFB, TYW2, ZMPSTE24

Column: peerj-13-20467-s006.xlsx-c5_go_v2023_2_Hs_symbols-Unnamed_1769
Genes (16): ZBTB18, YJEFN3, UCN, TIMELESS, TRNAU1AP, VEGFC, TKT, TRIAP1, TMTC4, XCL2, VWA2, WNT7A, USP8, STKLD1, ZNF646, ZNF106

Column: peerj-13-20467-s006.xlsx-c5_go_v2023_2_Hs_symbols-Unnamed_1770
Genes (16): USP9X, TRIB1, UFD1, WNT7B, STRADA, ZBTB38, VEGFD, ZNF366, YOD1, WBP2, TNF, TRNT1, TINF2, TKTL1, XDH, ZNF648

Column: peerj-13-20467-s006.xlsx-c5_go_v2023_2_Hs_symbols-Unnamed_1771
Genes (16): TRIB3, ZNF649, TRUB2, XIAP, TIPIN, YRDC, ZNF423, ZBTB48, STRADB, WTIP, UFL1, UTP14C, TNFAIP1, TLR2, WDR83, VHL

Column: peerj-13-20467-s006.xlsx-c5_go_v2023_2_Hs_symbols-Unnamed_1772
Genes (16): TLX1, TRIM13, WWC1, XRCC3, ZBTB49, ZNF451, ZNF652, UGT1A1, WDTC1, VIL1, STYK1, TSC1, TNFAIP3, UVRAG, TM7SF2, YWHAE

Column: peerj-13-20467-s006.xlsx-c5_go_v2023_2_Hs_symbols-Unnamed_1773
Genes (16): WWC2, TMEM86B, VPS13A, TRIM21, ZBTB7B, ZNF653, YAP1, ULBP1, UXT, ZNF592, SUCLA2, YWHAH, TSFM, TLX2, TNFAIP8, WNT1

Column: peerj-13-20467-s006.xlsx-c5_go_v2023_2_Hs_symbols-Unnamed_1774
Genes (16): TRIM25, TSPO, WNT10B, VASH1, TMSB4X, ULBP2, TLX3, YTHDF1, TIPE1, YWHAQ, SUCLG2, ZBTB7C, ZNF703, VSIR, ZNF654, WWC3

Column: peerj-13-20467-s006.xlsx-c5_go_v2023_2_Hs_symbols-Unnamed_1775
Genes (16): TIPE2, ZBED6, SULT1A1, VSTM4, TMPO, ZNF764, VCP, ZAP70, ZNF655, ZC3H12A, TNF, TUFM, TRIM28, WNT11, ULBP3, WWTR1

Column: peerj-13-20467-s006.xlsx-c5_go_v2023_2_Hs_symbols-Unnamed_1776
Genes (16): UMOD, ZC3H12A, ZNF658, ZNF8, WNT2, ZBED3, VPS4A, XBP1, VTN, ZC3H12D, TIPE3, SULT1C3, TNFRSF1A, TUSC3, TNKS, TRIM32

Column: peerj-13-20467-s006.xlsx-c5_go_v2023_2_Hs_symbols-Unnamed_1777
Genes (15): UNC13D, SULT2A1, VPS4B, ZC3H18, TUT4, XCL1, CNOT12, TNXB, WAS, TNFRSF10A, TRIM39, WNT3, ZPR1, ZBP1, ZDHHC2

Column: peerj-13-20467-s006.xlsx-c5_go_v2023_2_Hs_symbols-Unnamed_1778
Genes (16): VPS72, ZC3H8, TNKS2, WASF2, ZNF66, ZYX, TUT7, TP53, XCL2, SUPV3L1, UNC93B1, TNFRSF10B, WNT3A, ZDHHC8, ZBTB7B, TRIP12

Column: peerj-13-20467-s006.xlsx-c5_go_v2023_2_Hs_symbols-Unnamed_1779
Genes (15): SWAP70, TNFRSF10C, WASHC1, WNT5A, TYMS, TP53I3, USP14, XDH, TNP1, ZNF660, ZC3H12A, ZFAND1, TRIP13, ZC3HAV1, VRK1

Column: peerj-13-20467-s006.xlsx-c5_go_v2023_2_Hs_symbols-Unnamed_1780
Genes (15): TYW1, TRPA1, TNFRSF10D, USP15, TNP2, ZFYVE16, WNT5B, TPH1, ZNF662, SYK, WAC, XIAP, WASL, ZEB1, ZC3H3

Column: peerj-13-20467-s006.xlsx-c5_go_v2023_2_Hs_symbols-Unnamed_1781
Genes (15): TPH2, ZIC1, TYW1B, USP17L2, TONSL, WNT6, WDPCP, ZCCHC3, WAPL, ZNF664, SYN1, XRCC3, ZEB2, TRPM2, TNFRSF11B

Column: peerj-13-20467-s006.xlsx-c5_go_v2023_2_Hs_symbols-Unnamed_1782
Genes (15): TOP1, USP18, SYN2, ZNF205, TRPV1, TYW3, ZNF665, TNFRSF12A, YBX3, WASHC5, ZFAT, WNT7A, ZDHHC12, TPI1, WDR1

Column: peerj-13-20467-s006.xlsx-c5_go_v2023_2_Hs_symbols-Unnamed_1783
Genes (15): TYW5, WDR47, TPK1, ZDHHC13, WASL, USP20, ZNF667, ZFHX3, YJU2, TOP1MT, TNFRSF18, ZP3, WNT7B, SYN3, TRPV4

Column: peerj-13-20467-s006.xlsx-c5_go_v2023_2_Hs_symbols-Unnamed_1784
Genes (15): YWHAG, TOP2A, ZNF668, UBA52, WNT8A, ZDHHC17, ZFP36, TRRAP, TNFRSF19, TAF1, ZPR1, USP27X, TPST1, WBP2NL, WDR62

Column: peerj-13-20467-s006.xlsx-c5_go_v2023_2_Hs_symbols-Unnamed_1785
Genes (14): TPST2, UBE2J1, YWHAZ, TSC1, ZNF669, WNT8B, USP29, TAOK1, WDHD1, ZFP36L1, ZDHHC2, TNFRSF1A, WNK1, TOP3A

Column: peerj-13-20467-s006.xlsx-c5_go_v2023_2_Hs_symbols-Unnamed_1786
Genes (14): UCK1, WDR12, TAOK2, USP38, ZDHHC3, ZNF670, TNFRSF1B, ZAP70, TREM2, TSC2, WNT9A, WNT11, TOP3B, ZFP36L2

Column: peerj-13-20467-s006.xlsx-c5_go_v2023_2_Hs_symbols-Unnamed_1787
Genes (14): WDR5, TOPBP1, TAOK3, TSPO, ZFP62, WNT4, TNFRSF21, ZNF671, ZC3H12A, ZDHHC5, WNT9B, TREX1, UCK2, USP44

Column: peerj-13-20467-s006.xlsx-c5_go_v2023_2_Hs_symbols-Unnamed_1788
Genes (14): USP46, ZNF672, TSSK1B, TRIB3, TAP1, WNT5A, WT1, TNFRSF25, ZDHHC13, ZEB2, UCKL1, TOX4, WDR6, ZFP64

Column: peerj-13-20467-s006.xlsx-c5_go_v2023_2_Hs_symbols-Unnamed_1789
Genes (14): USP50, WDR62, XBP1, ZNF674, ZFP90, TNFRSF6B, TSSK2, WNT5B, ZDHHC17, TP53, TSKU, UCN, TAP2, ZMIZ1

Column: peerj-13-20467-s006.xlsx-c5_go_v2023_2_Hs_symbols-Unnamed_1790
Genes (14): ZNF385A, TP53BP1, ZNF675, ZFPM1, XRCC1, WNT7A, TSSK3, TARS1, WDR76, ZFAND6, VAMP2, UGCG, TSPO, TNFRSF8

Column: peerj-13-20467-s006.xlsx-c5_go_v2023_2_Hs_symbols-Unnamed_1791
Genes (14): WEE1, TSSK6, TP53TG5, TST, UGDH, ZNF423, TARS2, WWC1, ZFPM2, XRCC5, ZMPSTE24, VAMP3, TNFRSF9, ZNF676

Column: peerj-13-20467-s006.xlsx-c5_go_v2023_2_Hs_symbols-Unnamed_1792
Genes (14): TP63, TNFSF10, WWC2, VAMP7, WEE2, ZNF622, ZMYND11, TARS3, UGGT1, TSTD1, XRN1, TTC23L, ZNF677, ZFX

Column: peerj-13-20467-s006.xlsx-c5_go_v2023_2_Hs_symbols-Unnamed_1793
Genes (14): TP73, TBCK, WWC3, ZNF678, TTC36, UGGT2, ZFY, TTC5, ZNHIT1, TNFSF12, YAP1, ZNF385A, VAMP8, WIZ

Column: peerj-13-20467-s006.xlsx-c5_go_v2023_2_Hs_symbols-Unnamed_1794
Genes (14): TBK1, ZNF622, TPR, XBP1, YES1, TNFSF14, WNK1, ZNF679, ZNRF1, ZGLP1, TTC39B, VAV1, UGT8, TTF2

Column: peerj-13-20467-s006.xlsx-c5_go_v2023_2_Hs_symbols-Unnamed_1795
Genes (14): TTI1, WNT10B, VCAM1, ZNF680, TCP1, ZRANB1, ZNF675, TPRX1, ZIC1, TTPA, YWHAG, XCL1, UHMK1, TNFSF18

Column: peerj-13-20467-s006.xlsx-c5_go_v2023_2_Hs_symbols-Unnamed_1796
Genes (14): TTR, TNFSF9, ZBED3, ZNHIT1, TDG, ZIC2, VDAC1, XCL2, ZNF681, ULK1, TRAIP, TTI2, WNT4, ZSWIM2

Column: peerj-13-20467-s006.xlsx-c5_go_v2023_2_Hs_symbols-Unnamed_1797
Genes (11): ZNF682, XCR1, ZIC3, TRAPPC12, ZBED6, TNIP2, UMPS, TWIST1, TDRD12, WNT5A, VEZF1

Column: peerj-13-20467-s006.xlsx-c5_go_v2023_2_Hs_symbols-Unnamed_1798
Genes (12): TOMM70, VGF, TREX1, XG, ZKSCAN3, TYMP, ZNF683, UNK, TDRD9, WRAP73, ZBTB20, TXN

Column: peerj-13-20467-s006.xlsx-c5_go_v2023_2_Hs_symbols-Unnamed_1799
Genes (12): YES1, TXNDC12, VIM, TYMS, ZNF684, ZBTB7B, UPB1, TOP2A, WRN, ZMIZ1, TEC, TRIM24

Column: peerj-13-20467-s006.xlsx-c5_go_v2023_2_Hs_symbols-Unnamed_1800
Genes (12): UBA1, TYR, ZC3H12A, ZNF687, TOPAZ1, WTAP, VNN1, ZMIZ2, YTHDF3, UPF1, TEK, TRIM28

Column: peerj-13-20467-s006.xlsx-c5_go_v2023_2_Hs_symbols-Unnamed_1801
Genes (12): XIAP, UBA5, VPS26B, ZDHHC7, TRIM37, UPF3A, YWHAE, TENT2, TYRP1, TOPORS, ZMYND8, ZNF688

Column: peerj-13-20467-s006.xlsx-c5_go_v2023_2_Hs_symbols-Unnamed_1802
Genes (12): ZNF689, ZEB1, UBA7, VPS35, ZAP70, ZNF107, TRIP13, TYSND1, UPF3B, TOX3, TENT4A, XPC

Column: peerj-13-20467-s006.xlsx-c5_go_v2023_2_Hs_symbols-Unnamed_1803
Genes (12): ZC3H12A, UBAC2, TRPS1, UPP1, ZNF69, ZFAND1, ZNF112, XPO1, VPS54, TP53, TEP1, UAP1

Column: peerj-13-20467-s006.xlsx-c5_go_v2023_2_Hs_symbols-Unnamed_1804
Genes (12): VSIG4, ZFP36, UAP1L1, TESK1, UBE2A, TRRAP, TP53AIP1, XRCC2, ZEB2, UPP2, ZBTB35, ZNF691

Column: peerj-13-20467-s006.xlsx-c5_go_v2023_2_Hs_symbols-Unnamed_1805
Genes (12): UPRT, ZNF692, XRCC3, TSHZ1, ZNF143, TP53BP2, UBE2B, ZFP36L1, UBIAD1, WAS, ZFAND5, TESK2

Column: peerj-13-20467-s006.xlsx-c5_go_v2023_2_Hs_symbols-Unnamed_1806
Genes (12): ZNF695, UBR4, UQCC2, TEX14, YEATS2, WDFY1, UBE2D3, ZNF106, TP53INP1, ZNF148, TSHZ2, ZMIZ1

Column: peerj-13-20467-s006.xlsx-c5_go_v2023_2_Hs_symbols-Unnamed_1807
Genes (12): UQCC3, UCK1, UBE2E2, ZNF696, ZMYND8, WDR83, TP63, ZNF16, TGFBR1, ZNF175, YEATS4, TSHZ3

Column: peerj-13-20467-s006.xlsx-c5_go_v2023_2_Hs_symbols-Unnamed_1808
Genes (11): ZNF212, TGFBR2, WFDC1, ZNF697, UBE2G2, ZNF268, UCK2, YTHDC2, TP73, UROD, ZNF197

Column: peerj-13-20467-s006.xlsx-c5_go_v2023_2_Hs_symbols-Unnamed_1809
Genes (12): TGM2, UCKL1, ZNF236, UROS, ZNF699, YTHDF2, TPD52L1, ZNF304, WFDC10A, ZNF208, TSPY1, UBE2J1

Column: peerj-13-20467-s006.xlsx-c5_go_v2023_2_Hs_symbols-Unnamed_1810
Genes (12): ZNF277, UCP2, ZNF7, ZNF212, YWHAE, UBE2J2, WFDC10B, TPT1, USP10, TSPY10, THG1L, ZNF580

Column: peerj-13-20467-s006.xlsx-c5_go_v2023_2_Hs_symbols-Unnamed_1811
Genes (11): WFDC11, UCP3, ZNF219, USP16, UBE2N, YY1, THRAP3, TSPY2, ZNF35, ZNF609, ZNF70

Column: peerj-13-20467-s006.xlsx-c5_go_v2023_2_Hs_symbols-Unnamed_1812
Genes (11): UBE2NL, TPX2, WFDC12, ZNF224, YY1AP1, ZNF703, ZNF700, ZNF580, TIE1, UEVLD, UST

Column: peerj-13-20467-s006.xlsx-c5_go_v2023_2_Hs_symbols-Unnamed_1813
Genes (12): VAPA, WFDC13, ZNF701, TSPY3, TIMM44, TRADD, UGDH, ZP3, ZNF225, ZNF592, UBE2T, ZBED3

Column: peerj-13-20467-s006.xlsx-c5_go_v2023_2_Hs_symbols-Unnamed_1814
Genes (11): ZNF703, ZBTB17, TSPY4, ZRANB1, UGGT1, UBE2V1, TK1, TRAF1, ZNF226, WFDC2, VARS1

Column: peerj-13-20467-s006.xlsx-c5_go_v2023_2_Hs_symbols-Unnamed_1815
Genes (10): UBE2V2, ZBTB49, VARS2, TK2, TSPY8, ZNF227, ZNF704, WFDC3, UGGT2, TRAF2

Column: peerj-13-20467-s006.xlsx-c5_go_v2023_2_Hs_symbols-Unnamed_1816
Genes (10): TRAF3, UBE2W, ZC3HC1, VCP, TKFC, TSPY9, UGP2, WFDC5, ZNF705A, ZNF229

Column: peerj-13-20467-s006.xlsx-c5_go_v2023_2_Hs_symbols-Unnamed_1817
Genes (10): TRAF3IP2, TLK1, WFDC9, UGT1A1, UBE4A, ZCWPW1, TSPYL1, ZNF24, ZNF705B, VIM

Column: peerj-13-20467-s006.xlsx-c5_go_v2023_2_Hs_symbols-Unnamed_1818
Genes (10): ZNF705D, UGT1A10, ZFP36L1, TSPYL2, VPS35, UBE4B, ZNF263, TLK2, WIPI2, TRAF4

Column: peerj-13-20467-s006.xlsx-c5_go_v2023_2_Hs_symbols-Unnamed_1819
Genes (9): UGT1A3, UBQLN1, WNK4, TSPYL4, TRAF5, VPS9D1, TM7SF2, ZFP36L2, ZNF267

Column: peerj-13-20467-s006.xlsx-c5_go_v2023_2_Hs_symbols-Unnamed_1820
Genes (10): UBQLN2, WARS1, TNIK, TRAF6, ZNF268, UGT1A4, ZFP42, ZNF705G, TSPYL5, WNT5A

Column: peerj-13-20467-s006.xlsx-c5_go_v2023_2_Hs_symbols-Unnamed_1821
Genes (10): UGT1A5, TSPYL6, TNK1, WRNIP1, UBQLN3, ZFYVE19, ZNF281, ZNF707, TRAF7, WARS2

Column: peerj-13-20467-s006.xlsx-c5_go_v2023_2_Hs_symbols-Unnamed_1822
Genes (10): ZNF708, TRAIP, ZNF287, WDR45, TTI1, UGT1A6, XCL1, ZFYVE26, TNK2, UBQLN4

Column: peerj-13-20467-s006.xlsx-c5_go_v2023_2_Hs_symbols-Unnamed_1823
Genes (10): XCL2, ZNF709, TRAP1, ZNF292, ZMPSTE24, UGT1A7, TNNI3K, UBR5, TTK, WDR45B
